Paper: PMC5288811
Source: Rummagene, which extracts columns of genes from supplementary tables. Genes are given as human symbols even where the study used another organism, and not in the table's order.

Column: fphys-08-00034.nxml--Protein_symbol
Caption: The third cluster was the most populated one with 257 proteins in 1**3**  Proteins mapped in the overlapping pathways of protein synthesis, cellular assembly and remodeling and non-humoral immune responseA2MACTBACTC1ACTG1ACTN3ACTN4ACTR2ACTR3AGO2AGTAHSGAMBPAP1B1AP2B1AP2M1APCSAPOA1APOBAPOEARF1ARF4ARF6ARHGDIAARHGEF5ARPC1AARPC1BARPC2ARPC3ARPC4ARPC5ASAP1C2C3C5C9CAPN1CAPN5CAPN8CAPNS1CD2APCDC42EP2CDH1CDH2CFBCFL2CHP1CLIP1CPCSNK2A1CSNK2BCTNNA2CTNND1CYFIP2DNM2EIF1AXEIF2S1EIF2S2EIF2S3EIF3AEIF3BEIF3EEIF3FEIF3GEIF3IEIF3KEIF3LEIF3MEIF4A1EIF4A2EIF4A3EIF4EEIF4EBP2EIF4G1F2FGBFGGFNBP1FTLGDI1GDI2GNA11GNA13GNAI1GNAI3GNAT2GNB1GNB2GNB2L1GNB4GNG12GNG2GRB2GSNHMOX1HNRNPKHPXHSPA8IKBKEIL6RIQGAP1IQGAP2ITIH2ITIH3JUPKNG1KRASMAP2K6MAPK1MAPRE1MSNMYH11MYH6MYH9MYL1MYL3MYL6MYL9MYLPFMYO1EMYO6NFKB1NGEFNME1NR3C1PABPC1PAK2PDPK1PFN1PIKFYVEPLCG1PLCG2PPP1CBPPP1CCPPP2CAPPP2CBPPP2R1BPPP3CAPPP3R1PRKCBRAB11ARAB11BRAB4BRAB5ARAB5BRAB5CRAB7ARAC1RAC2RALBRAP1BRDXRHOARHOCRHOGRPL10RPL10ARPL11RPL12RPL13RPL13ARPL14RPL15RPL17RPL18RPL18ARPL19RPL21RPL22RPL22L1RPL23RPL23ARPL24RPL26RPL27RPL27ARPL28RPL3RPL30RPL31RPL34RPL35RPL35ARPL36Rpl36aRPL37RPL38RPL4RPL5RPL6RPL7RPL7ARPL8RPL9RPLP0RPLP1RPLP2RPS10RPS11RPS12RPS14RPS15RPS15ARPS16RPS17RPS18RPS19RPS2RPS20RPS21RPS23RPS24RPS25RPS26RPS27ARPS28RPS29RPS3RPS4RPS5RPS6RPS6KA1RPS6KA3RPS7RPS8RPS9RPSARRASRRAS2SEPT10SEPT2SEPT6SEPT7SEPT8SERPINA1SERPINF2SH3GL2SHC1SOD2SSH1STAT3TCF7L2TFTLN1TNFRSF1BTNK2TRADDTTNTTRTUBA1ATUBA4ATUBBTUBB1TUBB4BUBA52USP9XVCLVIM
Genes (255): A2M, ACTB, ACTC1, ACTG1, ACTN3, ACTN4, ACTR2, ACTR3, AGO2, AGT, AHSG, AMBP, AP1B1, AP2B1, AP2M1, APCS, APOA1, APOB, APOE, ARF1, ARF4, ARF6, ARHGDIA, ARHGEF5, ARPC1A, ARPC1B, ARPC2, ARPC3, ARPC4, ARPC5, ASAP1, C2, C3, C5, C9, CAPN1, CAPN5, CAPN8, CAPNS1, CD2AP, CDC42EP2, CDH1, CDH2, CFB, CFL2, CHP1, CLIP1, CP, CSNK2A1, CSNK2B, CTNNA2, CTNND1, CYFIP2, DNM2, EIF1AX, EIF2S1, EIF2S2, EIF2S3, EIF3A, EIF3B, EIF3E, EIF3F, EIF3G, EIF3I, EIF3K, EIF3L, EIF3M, EIF4A1, EIF4A2, EIF4A3, EIF4E, EIF4EBP2, EIF4G1, F2, FGB, FGG, FNBP1, FTL, GDI1, GDI2, GNA11, GNA13, GNAI1, GNAI3, GNAT2, GNB1, GNB2, GNB4, GNG12, GNG2, GRB2, GSN, HMOX1, HNRNPK, HPX, HSPA8, IKBKE, IL6R, IQGAP1, IQGAP2, ITIH2, ITIH3, JUP, KNG1, KRAS, MAP2K6, MAPK1, MAPRE1, MSN, MYH11, MYH6, MYH9, MYL1, MYL11, MYL3, MYL6, MYL9, MYO1E, MYO6, NFKB1, NGEF, NME1, NR3C1, PABPC1, PAK2, PDPK1, PFN1, PIKFYVE, PLCG1, PLCG2, PPP1CB, PPP1CC, PPP2CA, PPP2CB, PPP2R1B, PPP3CA, PPP3R1, PRKCB, RAB11A, RAB11B, RAB4B, RAB5A, RAB5B, RAB5C, RAB7A, RAC1, RAC2, RACK1, RALB, RAP1B, RDX, RHOA, RHOC, RHOG, RPL10, RPL10A, RPL11, RPL12, RPL13, RPL13A, RPL14, RPL15, RPL17, RPL18, RPL18A, RPL19, RPL21, RPL22, RPL22L1, RPL23, RPL23A, RPL24, RPL26, RPL27, RPL27A, RPL28, RPL3, RPL30, RPL31, RPL34, RPL35, RPL35A, RPL36, RPL37, RPL38, RPL4, RPL5, RPL6, RPL7, RPL7A, RPL8, RPL9, RPLP0, RPLP1, RPLP2, RPS10, RPS11, RPS12, RPS14, RPS15, RPS15A, RPS16, RPS17, RPS18, RPS19, RPS2, RPS20, RPS21, RPS23, RPS24, RPS25, RPS26, RPS27A, RPS28, RPS29, RPS3, RPS4X, RPS5, RPS6, RPS6KA1, RPS6KA3, RPS7, RPS8, RPS9, RPSA, RRAS, RRAS2, SEPTIN10, SEPTIN6, SEPTIN7, SEPTIN8, SERPINA1, SERPINF2, SH3GL2, SHC1, SOD2, SSH1, STAT3, TCF7L2, TF, TLN1, TNFRSF1B, TNK2, TRADD, TTN, TTR, TUBA1A, TUBA4A, TUBB, TUBB1, TUBB4B, UBA52, USP9X, VCL, VIM
